Source: Rummagene, which extracts columns of genes from supplementary tables. Genes are given as human symbols even where the study used another organism, and not in the table's order.

Genes (25): ABCB1, ABCB4, ABCC6, ABCG2, ATP1A1, CDH17, CYP1A2, CYP2A6, CYP2C9, CYP2D6, CYP2J2, CYP3A4, CYP3A7, CYP4F2, SLC22A1, SLC22A9, SLC51A, SLC51B, SLCO1A2, SLCO1B3, SLCO4C1, UGT1A1, UGT1A3, UGT1A6, UGT2B7
Column: CPT-109-1136-s001.xlsx-S2-Table_S2_Summary_of_enzymes_transporters_plasma_membrane_marker_and_tight_junction_protein_quantified_using_accurate_mass_and_retention_time_AMRT
Caption: and stored at −80°C for subsequent analysis. Demographic information is provided in Supplementary Table **S1**  Table S1–S6  Click here for additional data file

Genes (94): ABCB1, ABCB4, ABCB7, ABCC2, ABCC6, ABCD1, ABCD3, ABCE1, ABCF1, ABCF3, ABCG2, ALPI, ATP1A1, CDH17, CHGA, CLDN3, CLDN7, CYB5A, CYP1A2, CYP27A1, CYP2A6, CYP2C19, CYP2C9, CYP2D6, CYP2J2, CYP2S1, CYP3A4, CYP3A7, CYP4F2, F11R, FMO1, FMO5, GSTA2, GSTK1, GSTM2, GSTM4, GSTO1, GSTP1, HSP90B1, JUP, MGST2, MGST3, MUC13, MUC2, POR, SLC12A2, SLC15A1, SLC1A5, SLC22A1, SLC22A3, SLC22A9, SLC25A1, SLC25A11, SLC25A13, SLC25A15, SLC25A20, SLC25A24, SLC25A3, SLC25A4, SLC25A5, SLC25A6, SLC27A2, SLC27A4, SLC2A2, SLC30A7, SLC39A14, SLC39A5, SLC3A1, SLC3A2, SLC44A1, SLC51A, SLC51B, SLC5A1, SLC8A1, SLCO1A2, SLCO1B3, SLCO2B1, SLCO4C1, SULT1A2, SULT1A3, SULT1B1, SULT1E1, SULT2A1, TJP1, TJP2, TJP3, TXN, UGT1A1, UGT1A10, UGT1A3, UGT1A6, UGT2A3, UGT2B15, UGT2B7
Column: CPT-109-1136-s001.xlsx-S5-Table_S5_Comparison_between_abundance_measurements_of_proteins_in_the_jejunum_and_ileum_using_label_free_AMRT_and_MRM_proteomic_approaches
Caption: and stored at −80°C for subsequent analysis. Demographic information is provided in Supplementary Table **S1**  Table S1–S6  Click here for additional data file

Genes (72): ABCB1, ABCB7, ABCD1, ABCD3, ABCE1, ABCF1, ABCF3, ABCG2, ALPI, ATP1A1, CDH17, CHGA, CLDN3, CLDN7, CYB5A, CYP27A1, CYP2C9, CYP2S1, CYP3A4, CYP4F2, F11R, FMO1, FMO5, GSTA2, GSTK1, GSTM2, GSTM4, GSTO1, GSTP1, HSP90B1, JUP, MGST2, MGST3, MUC13, MUC2, POR, SLC12A2, SLC1A5, SLC25A1, SLC25A11, SLC25A13, SLC25A15, SLC25A20, SLC25A24, SLC25A3, SLC25A4, SLC25A5, SLC25A6, SLC27A2, SLC27A4, SLC2A2, SLC30A7, SLC39A14, SLC39A5, SLC3A1, SLC3A2, SLC44A1, SLC5A1, SLC8A1, SULT1A2, SULT1A3, SULT1B1, SULT1E1, SULT2A1, TJP1, TJP2, TJP3, TXN, UGT1A1, UGT1A10, UGT2A3, UGT2B7
Column: CPT-109-1136-s001.xlsx-S6-Table_S6_Percentage_of_intra-individual_Variability_IIV_and_residual_variance_imprecision_of_protein_abundance_calculated_using_ANOVA_in_16_human_intestine
Caption: and stored at −80°C for subsequent analysis. Demographic information is provided in Supplementary Table **S1**  Table S1–S6  Click here for additional data file

Genes (21): ALPI, GSTA2, GSTK1, GSTM2, GSTM4, GSTO1, GSTP1, MGST2, MGST3, SULT1A2, SULT1A3, SULT1B1, SULT1E1, SULT2A1, TXN, UGT1A1, UGT1A10, UGT1A6, UGT2A3, UGT2B17, UGT2B7
Column: CPT-109-1136.nxml--Enzyme
Caption: for the first time in this study as shown in Tables 1, 2, 3, **4**  Expression levels of six junction proteins, two adhesion proteins, one regulatory protein, and five markerspmol/mgJunction ProteinsTJP1TJP2TJP3F11RCLDN3CLDN7Adhesion ProteinsJUPCDH17Regulatory proteinHSP90B1MarkersMUC2MUC13CHGAVIL1ATP1A1

Genes (32): ABCB1, ABCB7, ABCD1, ABCD3, ABCE1, ABCF1, ABCF3, ABCG2, SLC12A2, SLC15A1, SLC1A5, SLC25A1, SLC25A11, SLC25A13, SLC25A15, SLC25A20, SLC25A24, SLC25A3, SLC25A4, SLC25A5, SLC25A6, SLC27A2, SLC27A4, SLC2A2, SLC30A7, SLC39A14, SLC39A5, SLC3A1, SLC3A2, SLC44A1, SLC5A1, SLC8A1
Column: CPT-109-1136.nxml--Transporter

Genes (14): ATP1A1, CDH17, CHGA, CLDN3, CLDN7, F11R, HSP90B1, JUP, MUC13, MUC2, TJP1, TJP2, TJP3, VIL1
Column: CPT-109-1136.nxml--Protein

Genes (19): CDH17, CYP27A1, CYP3A4, GSTA2, MGST3, SLC12A2, SLC25A1, SLC25A11, SLC25A13, SLC25A20, SLC25A3, SLC25A6, SLC39A14, SLC3A2, SLC44A1, SULT1B1, SULT2A1, UGT1A1, UGT2A3
Column: CPT-109-1136-s002.docx-4-Protein
Caption: Detailed methods are described in the **Supplementary Materials**  Supplementary Material  Click here for additional data file

Genes (26): ABCB1, ABCB4, ABCC6, ABCG2, ATP1A1, CDH17, CYP1A2, CYP2A6, CYP2C9, CYP2D6, CYP2J2, CYP3A4, CYP3A7, CYP4F2, SLC22A1, SLC22A3, SLC22A9, SLC51A, SLC51B, SLCO1A2, SLCO1B3, SLCO4C1, UGT1A1, UGT1A3, UGT1A6, UGT2B7
Column: CPT-109-1136-s002.docx-5-Protein
Caption: Detailed methods are described in the **Supplementary Materials**  Supplementary Material  Click here for additional data file

Paper: PMC8048492
